Paper: PMC9412917
Gene lists read by software from the paper's tables and supplementary files (Rummagene). Names were converted to human gene symbols, whatever the organism studied; row order is not kept.

Column: Table3.DOCX-0-Gene_symbol
Caption: Click here for additional data file
Genes (13): CCL2, CXCL12, FN1, ICAM1, IRF1, LPAR3, PPARG, PSMB8, SMAD3, SOCS1, SOCS3, TNFRSF1B, VCAM1
